Paper: PMC9578714
Source: Rummagene, which extracts columns of genes from supplementary tables. Genes are given as human symbols even where the study used another organism, and not in the table's order.

Column: elife-81083-supp2.xlsx-SLC_Genes-Ensembl_ID; elife-81083-supp2.xlsx-SLC_Genes-Gene_Name
Caption: transporters, many of which function in the transport of amino acids (Figure 2B and **Supplementary file 2**)  Normalized read counts and analysis of RNA-seq data
Genes (387): SLC2A8, SLC8A1, SLC6A8, SLC10A5, SLC30A9, SLC35F4, SLC27A2, SLC45A2, SLC43A1, SLC37A3, SLC22A17, SLC38A6, SLC48A1, SLCO1B3-SLCO1B7, SLC22A31, SLC2A9, SLC44A5, SLC4A1, SLC35G3, SLC16A14, SLC9A6, SLC22A3, SLC13A2, SLC25A27, SLC39A1, SLC36A3, SLC25A2, SLC22A24, SLC7A3, SLC2A5, SLC4A10, SLC26A7, SLC28A1, SLC25A45, SLC7A4, SLC13A4, SLC25A6, SLC17A9, SLC15A1, SLC35F1, SLC25A40, SLC6A16, SLC8A3, SLC35D1, SLC6A20, SLC16A6, SLC23A2, SLC35D3, SLC24A3, SLC35B4, SLC39A5, SLC5A12, SLC26A6, SLC9A8, SLC12A5, SLC22A23, SLC34A3, SLCO4C1, SLC8A2, SLC45A1, SLC25A21, SLC10A6, SLC2A6, SLC6A3, SLC9A7, SLC46A3, SLC26A1, SLC9C2, SLC2A4, SLC44A3, SLC25A46, SLC6A12, SLC2A1, SLC36A4, SLC17A2, SLC25A22, SLC39A7, SLC5A11, SLC27A1, SLC35B2, SLC9A2, SLCO5A1, SLC35G1, SLCO1C1, SLC66A2, SLC7A6, SLC37A1, SLC38A5, SLC6A7, SLC15A3, SLC22A16, SLC4A4, SLC9C1, SLC25A47, SLC14A1, SLC35E2B, SLC16A7, SLC35E4, SLC30A6, SLC9A1, SLC35A3, SLC23A1, SLC26A4, SLC1A1, SLC22A14, SLC14A2, SLC39A2, SLC28A2, SLC25A29, SLC25A4, SLC35B1, SLC12A6, SLC30A5, SLC35B3, SLC22A13, SLC37A2, SLC9A3, SLC38A1, SLC44A4, SLC13A5, SLC34A2, SLC43A2, SLC1A7, SLC20A1, SLC25A11, SLC25A24, SLC52A1, SLC66A3, SLC24A1, SLC25A19, SLC38A4, SLC15A5, SLC50A1, SLC25A42, SLC24A5, SLC22A8, SLC17A5, SLC9A9, SLC39A3, SLC5A3, SLC39A13, SLC4A7, SLC5A1, SLC26A5, SLC30A4, SLC25A5, SLC7A5, SLC6A15, SLC15A4, SLC31A1, SLC7A14, SLC35A4, SLCO4A1, SLC30A2, SLC52A2, SLC25A28, SLC10A4, SLC7A9, SLC19A1, SLC25A13, SLC39A14, SLC7A13, SLC2A11, SLC52A3, SLC35G6, SLC2A12, SLC5A5, SLC26A3, SLC29A2, SLC22A12, SLC6A5, SLC34A1, SLC7A1, SLC7A6OS, SLC25A37, SLC11A2, SLC22A11, SLC6A6, SLC7A7, SLC22A1, SLC17A8, SLC25A34, SLC5A7, SLC39A4, SLC12A2, SLC22A25, SLC10A2, SLC12A7, SLC39A6, SLC4A9, SLC25A43, NHERF1, SLC16A11, SLC25A36, SLC39A9, SLC18A3, SLC35F5, SLC22A4, SLC38A11, SLC27A3, SLCO1B3, SLC5A9, SLC25A39, SLC6A9, SLC5A6, SLC32A1, SLC6A1, SLC25A25, SLC16A10, SLC4A2, SLC7A11, SLC3A1, SLC25A26, SLC49A3, SLC31A2, SLC19A3, SLC39A10, SLC29A4, SLC16A8, SLC2A14, SLC24A2, SLC38A9, SLC2A10, SLC25A48, SLC36A2, SLC36A1, SLC22A2, SLC51A, SLC35A1, SLC39A11, SLC25A16, SLC46A1, SLC35E3, SLC39A12, SLC25A52, SLC18A1, SLC10A1, SLC39A8, SLC8B1, SLC25A53, SLC25A51, SLC38A2, SLC25A38, SLC45A3, SLC7A2, SLCO1B1, SLC15A2, SLCO6A1, SLC25A1, SLC6A2, SLC25A32, SLC10A7, SLC5A2, SLC11A1, SLC1A4, SLC27A6, SLCO2B1, SLC25A35, SLC17A3, SLC1A5, SLC26A9, SLC51B, SLC41A2, SLC25A33, SLC6A14, SLC23A3, SLC44A2, SLC25A41, SLC6A11, SLC3A2, SLC12A1, SLC25A44, SLC9B2, SLC6A4, SLC47A2, SLC16A1, SLC45A4, SLC6A17, SLC26A8, SLC7A8, SLC26A2, SLC30A10, SLC12A4, SLC25A10, SLC19A2, SLC18A2, SLC35G4, SLC16A9, SLC40A1, SLC9A5, SLC35C1, SLC22A15, SLC37A4, SLC17A4, SLC30A8, SLC6A19, SLC2A4RG, SLC28A3, SLC35H1, SLC66A1, SLCO1A2, SLC12A9, SLC13A3, SLC9A4, SLC22A7, SLC35F3, SLC47A1, SLC35D2, SLC35E1, SLC41A1, SLC2A7, SLC5A8, SLC5A10, SLC41A3, SLC20A2, SLC17A6, SLC13A1, SLC2A3, SLC6A13, SLC27A5, SLC49A4, SLC27A4, SLC38A3, SLC25A3, SLC35A5, NHERF2, SLC35G2, SLC22A9, SLC17A7, SLC5A4, SLC16A12, SLCO3A1, SLC4A3, SLC22A6, SLC29A1, SLC67A1, SLC30A7, SLC38A10, SLC25A14, SLC16A2, SLC38A7, SLC6A18, SLC4A11, SLC9B1, SLC17A1, SLCO2A1, SLC25A30, SLC4A8, SLC25A12, SLC4A5, SLC16A13, SLC29A3, SLC35G5, SLC30A1, SLC7A10, SLC43A3, SLC2A13, SLC25A17, SLC25A15, SLC35F2, SLC12A8, SLC16A5, SLC2A2, SLC1A3, SLC44A1, SLC46A2, SLC16A4, SLC18B1, SLC26A11, SLC24A4, SLC25A18, SLC4A1AP, SLC30A3, SLC38A8, SLC25A31, SLC22A5, SLC25A20, SLC16A3, SLC35F6, SLC25A23, SLC33A1, SLC22A10, SLC12A3, SLC35A2, SLC1A2, SLC1A6, SLC10A3

Column: elife-81083-supp2.xlsx-AA_Transporters-Ensembl_ID; elife-81083-supp2.xlsx-AA_Transporters-Gene_Name
Caption: transporters, many of which function in the transport of amino acids (Figure 2B and **Supplementary file 2**)  Normalized read counts and analysis of RNA-seq data
Genes (61): SLC36A4, SLC1A3, SLC43A2, SLC6A18, SLC6A17, SLC3A1, SLC1A2, SLC6A14, SLC16A10, SLC25A22, SLC17A7, SLC7A11, SLC1A6, SLC1A1, SLC7A13, SLC38A9, SLC36A2, SLC7A2, SLC38A8, SLC17A8, SLC38A6, SLC7A3, SLC7A5, SLC38A7, SLC36A3, SLC43A3, SLC7A10, SLC25A13, SLC38A11, SLC6A15, SLC6A20, SLC7A14, SLC6A5, SLC36A1, SLC6A19, SLC3A2, SLC38A1, SLC25A15, SLC38A2, SLC43A1, SLC7A6, SLC38A4, SLC25A12, SLC1A4, SLC6A7, SLC38A5, SLC25A44, SLC25A18, SLC38A3, SLC7A4, SLC17A6, SLC1A5, SLC7A9, SLC7A1, SLC38A10, SLC1A7, SLC7A8, SLC25A2, SLC7A7, SLC6A9, SLC32A1

Column: elife-81083-supp2.xlsx-AA_Transporters-Common_Name
Caption: transporters, many of which function in the transport of amino acids (Figure 2B and **Supplementary file 2**)  Normalized read counts and analysis of RNA-seq data
Genes (35): GIT2, ORC2, SLC25A18, SLC17A6, ORC1, SLC1A7, SLC1A1, SLC1A6, ARID4B, SLC32A1, SLC17A7, SLC17A8, SLC38A1, SLC38A6, SLC38A9, SLC6A19, SLC36A3, SLC38A3, SLC38A2, SLC6A7, SLC1A4, SLC7A4, SLC7A3, SLC38A8, SLC1A2, SLC36A2, SLC36A4, SIT1, SLC38A5, SLC38A4, SLC1A5, SLC43A2, SLC38A7, SLC38A10, SLC1A3

Column: elife-81083-supp2.xlsx-tRNA_Synthetases-Ensembl_ID; elife-81083-supp2.xlsx-tRNA_Synthetases-Gene_Name
Caption: transporters, many of which function in the transport of amino acids (Figure 2B and **Supplementary file 2**)  Normalized read counts and analysis of RNA-seq data
Genes (41): FARSA, TARS2, KARS1, HARS2, VARS2, AARS2, PARS2, HARS1, LARS2, SARS2, RARS2, FARSB, YARS1, QARS1, RARS1, PSTK, EARS2, AARS1, EPRS1, DARS1, IARS1, FARS2, NARS2, TARS3, CARS2, YARS2, GARS1, MARS1, TARS1, LARS1, MARS2, NARS1, DARS2, WARS1, IARS2, VARS1, SEPSECS, CARS1, WARS2, MTFMT, SARS1

Column: elife-81083-supp2.xlsx-Ser-Gly_Biosynthesis-Ensembl_ID; elife-81083-supp2.xlsx-Ser-Gly_Biosynthesis-Gene_Name
Caption: transporters, many of which function in the transport of amino acids (Figure 2B and **Supplementary file 2**)  Normalized read counts and analysis of RNA-seq data
Genes (5): SHMT2, SHMT1, PSPH, PHGDH, PSAT1

Column: elife-81083-supp2.xlsx-Figure_2C-Gene_Name
Caption: transporters, many of which function in the transport of amino acids (Figure 2B and **Supplementary file 2**)  Normalized read counts and analysis of RNA-seq data
Genes (69): SLC25A12, SLC37A1, SLC4A11, SLC16A3, SLC45A4, SLC18B1, SLC39A11, SLC9A1, SLC22A11, SLC6A19, SLC31A1, SLC25A22, SLC16A9, SLC8B1, SLC35D2, SLC19A1, SLC9A9, SLC2A11, SLC13A3, SLC22A31, SLC48A1, SLC39A3, SLC12A9, SLC38A1, SLC26A1, SLC33A1, SLC7A11, SLC30A1, SLC22A5, SLC38A10, SLC29A3, SLC49A3, SLC25A42, SLC40A1, SLC7A5, SLC25A36, SLC24A1, SLC35C1, SLC7A8, SLC4A3, SLC39A4, SLC29A2, SLC1A5, SLC16A2, SLC4A4, SLC25A46, SLC43A2, SLC3A2, SLC29A4, SLC27A1, SLC46A1, SLC67A1, SLC25A28, SLC16A1, SLC43A1, SLC35A2, SLC16A6, SLC7A1, SLC6A11, SLC10A5, SLC52A3, SLC11A2, SLC25A6, SLC1A4, SLC6A9, SLC34A3, SLC12A8, SLC25A48, SLC9A5

Column: elife-81083-supp4.xlsx-LNCaP_Depleted_Genes-Gene
Caption: such as LAT1 (SLC7A5), SLC25A36, SLC25A46, SLC27A1, SLC35A2, and 4F2 (SLC3A2) (Figure 4A and **Supplementary file 4**)  CRISPR screen analysis of depleted genes and single guide RNAs (sgRNAs)
Genes (368): SLC39A4, SLCO4A1, SLC25A6, SLC16A2, SLC9A1, SLC22A15, SLC35E4, SLC1A3, SLC27A2, SLC25A3, SLC8B1, SLC13A5, SLC26A5, SLC29A3, VPS13D, SLC24A5, SLC50A1, FLVCR2, SLC25A16, SLC5A7, SLC25A22, SLC16A1, SLC36A3, SLC10A1, SLC29A2, SLC13A3, SLC25A35, SLC35F2, SLC35F6, SLC46A2, SLC15A4, SLC7A2, SLC35A3, SLC39A5, FLVCR1, SLC35B2, SLC8A1, SLC25A15, SLC23A3, SLC28A3, SLC25A21, SLC25A38, SLC38A3, SLC37A4, SLC6A20, SLC45A3, SLC7A3, SLC22A5, SLC35B3, SLC23A1, SLC25A4, SLC17A6, SLC5A12, SLC6A6, SLC38A7, SLC10A4, SLC14A1, VMP1, SLC36A4, SLC26A11, SLC2A13, SLC51B, SLC9B1, SLC17A2, SLC18B1, SLC35G4, SLC44A1, SLC22A11, RCC1, SLC7A14, SLC39A9, SLC35D1, SLC16A8, SLC1A1, SLC48A1, SLC26A8, SLC18A3, SLC22A6, SLC35A1, SLC17A4, SLC41A1, SLC35E3, SLC17A5, SLC39A13, SLC38A4, SLC4A8, SLC44A5, SLC6A19, SLC16A3, SLC6A1, SLC25A13, SLC16A12, SLC22A23, SLC4A11, SLC20A1, SLC7A8, SLC35F5, SLC25A39, SLC24A2, SLC22A10, SLC25A18, SLC25A29, SLC22A9, SLC2A11, SLC25A52, SLC25A10, SLC45A4, SLC6A5, SLC35G5, SLCO3A1, SLC6A12, SLC5A6, SLC6A14, SLC26A4, SLC3A2, SLC26A1, SLC25A1, SLC25A33, URI1, SLC35C1, SLC16A13, SLC10A3, SLC2A7, SLC43A2, SLC26A2, CTNNBL1, SLC41A3, SLC22A12, SLC39A10, SLC25A37, SLC38A5, SLC35E2B, SLC10A6, SLC24A3, NFYC, KANSL1, SLC25A20, SLC16A14, SLC9C1, SLC1A6, SLC22A4, SLCO2B1, SLC35D3, SLC30A5, SLC39A7, SLC25A48, MTCH1, SLC47A1, SLC44A3, SLC12A9, SLCO2A1, SLCO1A2, SLC36A2, SLC25A36, SLC16A4, SLC26A6, SLC39A2, SLC35G3, SLC26A7, SLC9C2, SLC37A1, SLC28A2, RPL13A, SLC25A17, SAE1, SLC2A12, SLCO1C1, SLC25A40, SLCO4C1, SLC25A46, SLC25A19, UCP2, SLC25A31, SLC22A16, UCP3, SLC2A14, SLC40A1, CTCF, SLC35H1, SLC27A4, SLC3A1, SLC6A16, CEP85, SLC22A1, SLC19A3, U2AF2, SLC22A24, SLC5A9, SLC12A5, SLC52A2, SLC35D2, SLC6A15, SRBD1, SLC8A2, SLC23A2, SLC19A1, SLC28A1, SLC45A2, SLC27A3, SLC17A9, SLC7A10, SLC25A34, SLC30A7, SLC15A1, SLC13A1, SLC6A2, SLC35A2, SLC25A42, SLC33A1, SLC34A1, DYRK1A, SLC35A4, SLC43A3, SLC27A1, SLC12A4, SLC39A8, SLC15A2, SLC30A1, SLC35G1, SLC25A45, SLC37A3, NIPBL, NUP153, SLC2A9, SLC13A2, SLC22A25, SLC25A12, SLC11A1, SLC22A3, SLC31A2, SLC30A8, SLC12A2, SLC39A3, SLC35F4, SLC30A10, SLC25A47, SLC5A4, SLC25A43, SLC9B2, SLC35G6, SLC35A5, SLC25A25, SLCO5A1, SLC37A2, SLC4A2, SLC49A4, SLC22A8, SLC25A24, SLC10A2, SLC16A10, SLC9A8, SLC16A9, SLC18A2, SLC6A8, SLC7A13, SLC38A10, SLC4A4, SLC38A6, SLC4A7, SLC1A4, SLC35B4, SLC29A1, SLC47A2, SLC9A3, SLC9A2, SLC25A27, SLCO1B3, SLC52A3, SLC36A1, SLC25A30, SLC2A5, RPTOR, SLC32A1, SLC22A14, SLC6A11, SLC5A1, SLC22A2, SLC34A2, SLC30A6, SLC2A4, SLC38A1, SLC16A6, SLC17A7, SLC11A2, SLC6A3, SLC25A26, SLC43A1, SLC2A2, SLC35G2, SLCO1B1, SLC26A9, SLC2A10, SLC45A1, RHAG, SLC2A6, SLC25A14, SLC8A3, SLC30A3, SLC5A10, SLC17A1, SLC2A1, SLC2A8, SLC38A2, SLC44A4, SLC12A3, SLCO6A1, SLC4A10, SLC6A9, SLC25A41, SLC39A12, MTCH2, SLC24A1, SLC10A7, SLC7A4, SLC6A17, SLC30A4, SLC67A1, SLC27A5, SLC52A1, SLC7A6, SLC31A1, RHCG, SLC5A5, SLC38A11, SLC12A7, SLC24A4, MED26, SLC25A51, SLC38A9, SLC9A5, SLC9A7, SLC22A13, SLC7A1, SLC26A3, SLC27A6, SLC16A7, SLC22A31, SLC4A9, SLC46A1, SLC7A11, SLC5A3, SLC39A1, SLC5A8, RHBG, SLC22A17, SLC35B1, SLC19A2, SLC13A4, NBAS, SLC17A8, UCP1, SLC30A2, SLC16A5, SLC15A3, SLC1A7, SLC39A11, SLC12A8, SLC2A3, SLC39A14, SLC9A6, PAFAH1B1, SLC1A5, SLC17A3, SLC51A, SLC6A13, SLC20A2, SLC30A9, SLC29A4

Column: elife-81083-supp4.xlsx-22Rv1_Depleted_Genes-Gene
Caption: such as LAT1 (SLC7A5), SLC25A36, SLC25A46, SLC27A1, SLC35A2, and 4F2 (SLC3A2) (Figure 4A and **Supplementary file 4**)  CRISPR screen analysis of depleted genes and single guide RNAs (sgRNAs)
Genes (344): SLC35F6, SLC48A1, SLC35A2, SLC39A8, SLC35G4, SLC25A52, UCP1, SLC45A1, SLCO6A1, SLC16A8, SLC30A7, SLC35G1, SLC7A14, SLC25A29, SLC4A5, SLC13A5, RPTOR, SLC7A7, SLC25A5, SLC39A2, SLC51B, SLC16A10, SLC44A5, SLC17A6, SLC25A25, SLC25A43, SLC35E3, SLC4A2, SLC30A5, SLC16A1, SLC30A2, SLC12A9, SLC12A6, SLC25A35, SLC25A14, SLC22A8, SLC45A2, VPS13D, SLC25A19, SLC6A20, SAE1, RCC1, SLC4A8, SLC44A4, SLC12A1, SLC22A14, SLC39A6, SLC38A9, SLC25A30, SLC25A39, SLC22A3, SLC5A11, SLC7A9, SLC25A20, SLC27A4, SLC25A24, SLC44A1, SLC13A2, SLC23A3, SLC6A18, NBAS, SLC28A3, SLC2A12, SLC35E2B, SLC24A2, SLC6A14, SLC12A2, SLC35F2, SLC25A28, SLC1A3, SLC25A26, SLC5A9, SLC12A4, SLC25A38, SLC35A5, SLC38A4, SLC7A4, SLC19A1, SLC7A13, SLC38A6, SLC2A7, SLC46A3, SLC38A11, SLC35G3, SLC10A1, SLC9A6, SLC38A5, SLC35D1, SLC1A5, SLC46A2, SLC35D3, SLC50A1, SLC5A2, SLC35B3, SLC25A12, SLC23A2, SLC5A1, SLC4A4, SLC18A1, SLC39A13, SLC2A13, SLC22A17, SLC7A6, SLC4A10, SLC22A1, SLC25A40, NFYC, SLC25A22, MED26, SLC7A10, SLC23A1, SLC25A15, SLC35B4, SLC52A1, SLC6A12, SLC39A12, SLCO4C1, SLC4A3, SLC3A2, SLC19A2, SLC6A11, SLC7A3, SLCO3A1, SLC2A1, SLC25A18, SLC2A2, FLVCR1, SLC10A2, SLC43A1, SLC27A6, SLCO1A2, SLC2A14, SLC10A4, SLC25A17, SLC8A3, SLC26A8, SLCO1B1, SLC24A1, SLC49A3, SLC25A4, SLC26A1, SLC17A2, SLC7A11, SLC4A7, SLC38A7, SLC22A23, SLC25A32, SLC25A37, SLC25A47, SLCO5A1, SLC31A2, SLC7A1, SLC36A1, SLC41A1, MTCH2, SLC9C1, SLC24A5, CTCF, SLC25A10, SLC27A5, SLC32A1, SLC25A13, SLC6A3, SLC35E4, SLC33A1, SLC15A1, SLC9A2, SLC35G2, SLC44A2, SLC39A5, SLC49A4, SLC22A5, SLC25A51, SLC51A, SLCO1C1, SLC25A6, SLC26A5, SLC6A15, SLC16A11, SLC6A13, SLC39A10, NIPBL, SLC18B1, SLC2A11, SLC26A3, SLC15A2, SLC17A8, SLC30A1, SLC25A2, SLC13A4, SLC16A7, SLC15A3, SLC6A9, SLC39A4, SLC16A4, SLC31A1, SLC25A46, SLC1A1, SLC35G5, SLC5A10, SLC9A3, SLC17A1, SLC26A11, SLC28A1, SLC25A44, SLC35F1, SLC13A3, SLC8B1, SLC26A2, DYRK1A, SLC35B2, SLC9B2, PAFAH1B1, SLC5A7, SLC29A2, SLC52A2, SLC41A3, SLC39A1, SLC43A2, SLC39A11, SLCO2A1, SLC27A1, U2AF2, SLC6A1, SLCO2B1, VMP1, SLC25A36, SLC3A1, SLC36A4, UCP3, SLC9B1, SLC19A3, SLC35H1, SLC8A1, SLC35A1, SLC1A7, SLC26A6, SLC47A1, SLC12A5, SLC4A11, SLC10A5, SLC29A4, RHCG, SLC17A9, SLC5A5, SLC5A6, SLC10A7, SLC35C1, RHBG, SLC25A11, SRBD1, SLC22A10, SLC7A8, SLC35B1, SLC12A8, SLC25A41, SLC38A1, SLC12A7, SLC28A2, SLC26A4, SLC25A48, SLC20A2, CTNNBL1, SLC35A4, CEP85, FLVCR2, SLC17A5, SLC9A5, SLC67A1, SLC35E1, SLC6A16, RHAG, SLC46A1, SLC5A3, SLC45A4, SLC30A3, SLC25A1, NUP153, SLC22A16, SLC17A7, SLC44A3, SLC34A2, SLC16A9, SLC20A1, SLC17A4, SLC22A11, SLC35D2, SLC25A16, SLC5A12, SLC25A45, SLC47A2, SLC35A3, SLC24A4, SLC1A4, SLCO1B3, SLC36A3, SLC27A2, SLC2A5, SLC5A8, SLC9A4, SLC6A2, SLC25A27, SLC27A3, SLC39A14, SLC16A6, RPL13A, URI1, SLC26A7, SLC7A5, SLC43A3, SLC22A9, SLC9A8, SLC38A10, SLC35F4, SLC30A4, SLC6A4, SLC9A7, SLC30A6, SLC37A3, SLC17A3, KANSL1, SLC39A7, SLC25A33, SLC25A21, SLC40A1, SLC22A6, SLC9A9, SLC38A2, SLC52A3, SLC29A3, SLC30A9, SLC22A15, SLC25A3, SLC29A1, SLC6A17, SLC16A14, SLC9C2, SLC2A8, SLC35F3, SLC22A31, SLC9A1, SLC11A2, SLC8A2, SLC25A23

Column: elife-81083-supp4.xlsx-LNCaP_Depleted_sgRNAs-Gene; elife-81083-supp4.xlsx-22Rv1_Depleted_sgRNAs-Gene
Caption: such as LAT1 (SLC7A5), SLC25A36, SLC25A46, SLC27A1, SLC35A2, and 4F2 (SLC3A2) (Figure 4A and **Supplementary file 4**)  CRISPR screen analysis of depleted genes and single guide RNAs (sgRNAs)
Genes (406): SLC47A1, SLC44A3, SLC16A7, SLC6A2, SLC1A4, SLC22A1, SLC10A7, SLC23A1, SLC4A2, SLC1A6, SLC25A15, SLC2A7, SLC4A8, SLC9A4, SLC34A2, SLC26A9, SLC4A11, SLC6A20, SLC16A2, SLC16A4, SLC41A1, SLC30A4, SLC25A32, SLC24A4, FLVCR2, SLC5A3, SLC35F3, SLC27A1, SLC27A6, SLC25A16, SLC9A6, SLC9A9, SLC7A3, SLC10A6, SLC26A6, SLC7A5, SLCO1B3, SLC16A13, RHAG, SLC45A2, SLC30A2, SLC22A12, SLC28A1, SLC6A12, SLC22A11, SLC2A14, UCP3, SLC26A7, SLC10A5, SLC5A7, SLC9A1, SLC24A3, SLC37A2, SLC38A6, SLC52A2, SLCO2A1, SLC25A5, SLC26A11, SLC39A5, SLC33A1, SLC17A2, SLC43A1, SLC25A26, SLC10A2, SLC31A1, SLC25A42, SLC24A1, SLC22A14, SLC35B3, SLC25A22, SLC5A6, SLC9A2, SLC12A4, RHCG, SLC30A5, SLC16A14, SLC2A2, NBAS, SLC22A9, SLC22A24, SLC2A5, SLC22A10, SLC26A2, MED26, SLC2A3, SLC25A27, SLC44A2, RPL13A, SLC51B, SLC35G2, SLC26A3, SLC25A44, SLC6A18, SLC26A1, SLC6A3, SLC13A1, SLC2A8, SLC9A5, SLC35C1, SLC31A2, SLC4A5, SLC25A53, SLC29A1, CTCF, URI1, SLC16A3, SLC51A, SLC6A6, SLC15A4, MTCH1, SLC6A7, SLC25A6, SLC47A2, SLC19A1, SAE1, SLC12A7, SLC25A33, PAFAH1B1, SLC45A1, SLC4A9, SLC25A24, SLC35D2, SLC29A3, SLC13A4, SLC25A38, SLC14A2, SLC35F4, SLC22A31, SLC22A16, SLC38A3, SLC6A14, SLC35H1, SLC35F5, SLC25A47, SLC35G5, SLC16A11, SLC39A14, SLC22A3, SLC38A4, SLC36A1, SLC23A2, SLC1A5, SLC15A2, SLC16A1, SLC6A17, SLC35A2, SLC24A5, SLC17A8, SLC30A6, SLC39A3, SLC35F2, SLC25A11, SLC35D1, SLC67A1, SLC7A13, SLC12A5, SLC12A3, SLC35A3, SLC5A4, SLC22A8, SLC12A8, SLC18A1, SLCO6A1, SLC7A2, SLC46A1, SLCO5A1, SLC27A2, SLC29A2, SLC27A3, SLC7A8, SLC43A2, SLC6A1, SLC30A8, SLC50A1, SLC38A11, SLC16A8, SLC11A1, SLC25A43, SLC25A46, SLC18A3, SLC25A20, MTCH2, SLC39A8, SLC35A5, SLC28A2, SLC17A1, SLC25A29, SLC17A9, SLC39A13, SLC36A4, SLC25A30, SLC18A2, SLC3A1, SLC16A6, RPTOR, SLC22A7, SLC30A1, SLC24A2, SLC10A4, SLC17A3, SLC37A4, SLC35B2, SLC43A3, SLC2A4, SLC9B1, SLC37A1, RCC1, NFYC, SLC37A3, SLC5A8, SLC8A3, SLC35G6, SLC22A25, SLC35E3, SLC46A3, SLC11A2, SLC1A3, SLC25A14, SLC22A15, SLCO4A1, SLC35E2B, SLC38A9, SLC35A1, SLC22A2, SLC25A52, SLC35G4, SLC12A6, U2AF2, SLC16A5, UCP1, SLC25A1, SLC35D3, SLC25A37, SLC12A1, SLC35B4, SLC35G3, SLCO2B1, SLC38A2, SLC10A3, SLC17A4, SLC49A3, SLC7A6, NIPBL, SLC12A2, SLC32A1, SLC35A4, SLC25A28, SLC22A5, SLC26A5, SLC25A2, SLC18B1, SLC25A12, SLC6A16, SLC49A4, SLC26A8, SLC39A7, KANSL1, SLC23A3, SLC15A1, SLC25A48, SLC7A1, SLC8A1, SLC29A4, SLC25A3, SLC27A4, SLC13A2, SLC4A4, SLC19A2, SLC52A3, SLC15A3, SLC35B1, SLC35F6, SLC28A3, SLC6A5, SLC25A41, SLC45A3, SLC12A9, SLC8A2, SLC14A1, SLC22A23, SLCO3A1, SLC5A12, SLC22A17, SLC19A3, SLC35F1, SLC9C2, DYRK1A, SLC7A10, SLC2A11, SLC38A5, SLC34A3, SLCO1C1, SLC25A13, SLC6A19, SLC25A19, SLC25A10, SLC7A9, SLC1A2, SLC5A11, VMP1, SLC46A2, SLC5A1, SLC25A4, SLC7A11, SLC25A35, CTNNBL1, NUP153, RHBG, SLC30A7, SLC39A1, SLC16A9, VPS13D, SLC6A8, SLC25A25, SLC5A5, SLC9A7, SLC9A8, SLC25A21, SLC39A12, SLC44A4, CEP85, SLC22A6, SLC20A1, SLC6A13, SLC39A2, SLC2A13, SLC17A6, SLC25A36, SLC41A2, SLC9B2, SLCO4C1, SLC16A10, SLC25A34, SLC5A9, SLC26A4, SLC4A7, FLVCR1, SLC39A11, SLC3A2, SLC4A10, SLC30A10, SLC22A13, SLC1A7, SLC38A8, SLC48A1, SLC41A3, SLC2A12, SLC44A1, SLC7A14, SLC38A7, SLC39A10, UCP2, SLC30A3, SLC22A4, SLC35E4, SLC13A5, SLC45A4, SLC17A7, SLC6A11, SLC17A5, SLC25A17, SLC25A18, SLC25A23, SLC16A12, SLC6A9, SLC35G1, SLC5A10, SLC8B1, SLCO1B1, SRBD1, SLC7A7, SLC30A9, SLC9A3, SLC36A3, SLC39A9, SLC52A1, SLC13A3, SLCO1A2, SLC6A4, SLC40A1, SLC2A9, SLC25A39, SLC9C1, SLC2A10, SLC1A1, SLC2A1, SLC44A5, SLC10A1, SLC5A2, SLC20A2, SLC39A6, SLC34A1, SLC6A15, SLC4A3, SLC35E1, SLC27A5, SLC25A40, SLC36A2, SLC38A1, SLC25A45, SLC25A31, SLC38A10, SLC39A4, SLC25A51, SLC7A4, SLC2A6
